Paper: PMC11167801
Gene lists read by software from the paper's tables and supplementary files (Rummagene). Names were converted to human gene symbols, whatever the organism studied; row order is not kept.

Column: 12863_2024_1234_MOESM1_ESM.xlsx-Table_S2-Table_S2_Differentially_expressed_genes_identified_from_the_contrast_of_wildtype_MAC-T_cells_WT_vs_the_IL10Rα-knockout_MAC-T_cells_KO
Genes (1353): A2M, AANAT, ABCA9, ABCB4, ABCD1, ABCG2, ACBD7, ACE2, ACER1, ACER2, ACKR4, ACOT4, ACP5, ACSF3, ACSL5, ACSM1, ACSM3, ACSS3, ACTN3, ADAD2, ADAM12, ADAM33, ADAMDEC1, ADAMTS17, ADAMTS2, ADAMTS20, ADAMTS5, ADAMTS7, ADGRA3, ADGRB2, ADGRG2, ADGRG3, ADHFE1, ADIRF, ADM, ADM2, ADRA1B, ADTRP, AEBP1, AGMO, AGO4, AGR3, AIG1, AKAP12, AKAP5, ALDH1A1, ALDH3B1, ALDOB, ALOX12, ALOX12B, ALOX15B, ALOX5, ALOX5AP, ALPL, AMN, AMPD1, AMTN, ANKLE1, ANKRD35, ANKRD37, ANKRD6, ANKS4B, ANO1, ANPEP, AOC1, AOC3, AP3M2, APBA2, APOA1, APOA4, APOB, APOBEC1, APOC2, APOC3, APOE, AQP4, AQP7, ARFGEF3, ARHGAP29, ARHGAP33, ARHGAP4, ARHGAP44, ARHGEF37, ARHGEF39, ARL4D, ARL9, ARMH1, ASAP3, ASF1B, ASGR2, ASIC4, ASPHD2, ASPM, ASPRV1, ASZ1, ATAD5, ATCAY, ATP6V1B1, ATP6V1G2, ATP8B4, AUNIP, AURKA, BARD1, BARX2, BASP1, BATF3, BCAS1, BCHE, BCL11A, BCL2L14, BCL2L15, BEND7, BEST1, BEST2, BEX3, BGN, BHLHE41, BICD1, BIN2, BLK, BLM, BMP2, BMP4, BPI, BPIFC, BRCA1, BRCA2, BRI3BP, BRINP2, BRIP1, BTNL2, BUB1, BUB1B, C1QA, C1QB, C1QC, C2, C3, C5, C5AR2, C7, C8B, C9, CA13, CA2, CABYR, CACNA1B, CACNA1F, CADPS2, CALB1, CALHM6, CALML4, CALML5, CALR3, CAPN5, CAPN6, CARD14, CARD9, CASP14, CBX2, CBX6, CCDC116, CCDC150, CCDC160, CCDC170, CCDC171, CCDC18, CCDC187, CCDC62, CCDC77, CCDC80, CCDC88C, CCIN, CCK, CCL11, CCL2, CCL21, CCL25, CCL8, CCN3, CCNA2, CCNB1, CCNB2, CCNB3, CCNE2, CCNO, CCR7, CD300A, CD3D, CD40, CD48, CD5, CD59, CD6, CD74, CDC20, CDC20B, CDC45, CDC6, CDCA2, CDCA3, CDCA5, CDCA8, CDH17, CDH26, CDH6, CDHR4, CDK1, CDKN1A, CDKN2C, CDKN3, CDSN, CDT1, CDX1, CENPA, CENPE, CENPF, CENPH, CENPK, CENPM, CENPN, CENPP, CENPT, CENPU, CENPW, CEP128, CEP131, CEP135, CEP192, CEP250, CEP72, CERS3, CES2, CES3, CFAP43, CFAP90, CFD, CFH, CFI, CGAS, CHAF1A, CHAF1B, CHD5, CHDH, CHEK1, CHGA, CHI3L1, CHL1, CHP2, CHPT1, CHRNA6, CHST11, CHST3, CHST6, CHTF18, CIB3, CIDEB, CILP2, CIMAP1A, CIMIP2B, CIP2A, CIT, CKAP2L, CKMT1A, CKS1B, CKS2, CLCA1, CLCA4, CLCN4, CLDN18, CLDN7, CLEC3B, CLRN3, CLSPN, CLSTN3, CMKLR2, CMPK2, CNGA1, CNGA3, CNGB1, CNN1, COBL, COCH, COL11A2, COL12A1, COL13A1, COL17A1, COL1A1, COL27A1, COL2A1, COL4A3, COL5A3, COL6A1, COL6A2, COL6A5, COL8A2, COQ8A, COX4I2, COXFA4L2, CPA4, CPA5, CPAP, CPLX1, CPM, CPNE6, CPS1, CPXM2, CRABP2, CRACD, CRB2, CRCT1, CRISP3, CRISPLD1, CRLF1, CRTAC1, CSF1R, CSN3, CSPG4, CSTA, CT47B1, CTF1, CTSZ, CUBN, CXCL12, CXCL17, CXCL5, CXCL8, CXCR2, CYFIP2, CYP1B1, CYP27A1, CYP2R1, CYTH4, CYTIP, DAW1, DBF4B, DCLK1, DDAH1, DDIAS, DDIT4L, DDR2, DEFB4A, DEPDC1, DEPDC1B, DGKB, DHCR24, DHRS3, DIAPH3, DIRAS3, DKK2, DLGAP5, DLX2, DMC1, DMKN, DMPK, DMTN, DMXL2, DNA2, DNAJB5, DNAJC12, DNAJC22, DNAJC5B, DNAJC5G, DNASE1L2, DNASE1L3, DNM3, DNMT1, DOC2B, DOK5, DPP6, DPPA4, DRAM1, DRAXIN, DRC2, DRC7, DRD2, DSCAML1, DSG1, DSN1, DSP, DTL, DTNA, DYRK1B, DZIP3, E2F1, E2F2, E2F7, E2F8, EBF4, EBPL, ECT2, EDIL3, EDN3, EDNRB, EFCAB10, EFEMP1, EFNB2, EFNB3, EID1, EID2, ELAPOR1, ELAPOR2, ELF5, ELL3, ELN, EMID1, EMP3, EMX2, ENAM, ENDOU, ENPP2, ENPP3, ENTPD1, ENTPD8, EPB41L1, EPB41L2, EPDR1, EPGN, EPHB2, EPN3, EPOP, ERCC6L, ERG, ESCO2, ESM1, ESPL1, ESR2, EVI2B, EXO1, EXPH5, F10, F12, F2R, F3, F5, F7, FABP1, FABP2, FABP4, FABP5, FABP9, FADS1, FAM110B, FAM111B, FAM131C, FAM161A, FAM167A, FAM171A2, FAM180A, FAM20C, FAM222A, FANCB, FANCD2, FANCI, FAT3, FBXL16, FBXO15, FBXO5, FCGR2A, FCRL6, FEN1, FES, FGF18, FGF19, FGF2, FGF5, FGF9, FGFR3, FGG, FIGN, FIGNL1, FLI1, FLT3, FMO1, FNDC4, FOSB, FOXA1, FOXE3, FOXM1, FOXN1, FOXO6, FOXP2, FOXQ1, FOXRED2, FOXS1, FUT6, FXYD1, FXYD2, FYN, GABRA3, GALNT16, GALNT18, GARIN1B, GAS2, GATA6, GBA3, GBP4, GBP5, GBX2, GCA, GCG, GCNT3, GCNT4, GDF1, GDNF, GEN1, GFPT2, GGH, GGT1, GIMAP4, GIMAP5, GIMAP8, GINS1, GINS4, GIP, GIPC2, GJA1, GJB1, GLI1, GLIS1, GLP2R, GLS2, GNE, GNG3, GNLY, GOLT1A, GPA33, GPBAR1, GPC2, GPNMB, GPR15LG, GPR173, GPR4, GRHL1, GRIK5, GRIN2A, GRM8, GRP, GSDMA, GSDMC, GSTA1, GSTA2, GSTCD, GSTM3, GTSE1, GUCA1B, GUCA2A, GUCA2B, GYPC, GZMB, GZMK, H2AC11, H2AC7, H2BC11, H2BC6, H3C6, H4C12, H4C8, HAAO, HACD3, HAPLN4, HAS3, HASPIN, HCK, HCLS1, HDAC11, HEMGN, HEPACAM2, HES7, HHATL, HHEX, HHIPL1, HJURP, HKDC1, HMGB2, HMMR, HNF1B, HNF4G, HOXA11, HOXC6, HPGD, HPN, HRH2, HROB, HSD17B2, HSPA6, HSPB2, HSPB8, HTR4, HTR7, HYLS1, ID2, ID4, IFI44, IFIT1, IFITM1, IFITM10, IGFALS, IGFBP3, IGFBP6, IGSF5, IL12RB1, IL1A, IL20RA, IL21R, IL31RA, IL36A, IL36RN, IL6, INCENP, INHBB, INHBE, INSIG1, IP6K3, IPCEF1, IQGAP2, IQGAP3, IRAG1, IRF8, IRX4, JAK3, JAKMIP1, JAM2, JAZF1, JCHAIN, KBTBD13, KCNAB1, KCNAB2, KCNB1, KCNC4, KCNH3, KCNH4, KCNH6, KCNJ10, KCNJ6, KCNMB1, KCNMB3, KCNMB4, KCNQ4, KCNT1, KCTD16, KCTD17, KCTD8, KHDRBS3, KIAA0319, KIAA0408, KIAA2012, KIF11, KIF14, KIF15, KIF18B, KIF19, KIF1A, KIF20A, KIF20B, KIF22, KIF23, KIF26A, KIF2C, KIFC1, KIR2DS1, KIR3DL2, KLHL5, KLK14, KLK7, KLK9, KNL1, KNTC1, KRT1, KRT14, KRT16, KRT17, KRT2, KRT20, KRT23, KRT3, KRT34, KRT4, KRT6A, KRT6B, KRT75, KRT78, KRT79, KRT84, KRT9, KRTAP3-3, KRTDAP, LAMA1, LAPTM5, LCA5, LCT, LGALS2, LGALS4, LGALS9, LGI4, LGR5, LHFPL1, LHFPL3, LHX2, LIN9, LINGO1, LIPG, LIPI, LIPK, LIPM, LMNB1, LMX1B, LNX1, LORICRIN, LOXL1, LPAR1, LPAR3, LRATD1, LRFN4, LRR1, LRRC15, LRRC49, LRRC73, LRRN2, LUM, LUZP2, LY6E, LYN, LYPD5, LYPD8, LYST, LYZ, MAF, MAFB, MAGEB3, MAOB, MAP1A, MAP2K6, MAP4K1, MAPK12, MAPK13, MARK1, MASTL, MBP, MCAM, MCM10, MCM2, MCM3, MCM4, MCM5, MCM6, MCM8, MCOLN3, MCTP1, MELK, MELTF, MEP1B, MEST, MEX3A, MFNG, MFSD6L, MGLL, MGP, MICAL1, MIPOL1, MIS18A, MKI67, MLN, MMD2, MMP1, MMP12, MMP2, MMP3, MMP9, MMS22L, MN1, MRAP2, MRC1, MRGPRF, MS4A1, MS4A10, MS4A18, MS4A8, MSH5, MSLN, MSMB, MT1A, MTARC1, MTARC2, MTBP, MTFR2, MTMR11, MTTP, MUC13, MUC15, MUC20, MYBL2, MYH6, MYL6B, MYL9, MYPN, MYRFL, MYT1, N4BP2L1, NAALADL1, NADK2, NAV3, NBEA, NCALD, NCAM1, NCAPD3, NCAPG, NCAPG2, NCAPH, NCCRP1, NCKAP1L, NCKAP5, NDC1, NDC80, NEBL, NECAB3, NEFH, NEIL3, NEK2, NEMP1, NES, NEURL1, NEXMIF, NFE2, NHSL2, NID1, NLN, NOD1, NOL4L, NOTCH3, NPAS1, NPL, NPM3, NPR2, NPTXR, NR2E1, NR2F1, NR4A1, NRAP, NRARP, NRP1, NSL1, NT5E, NTNG2, NUF2, NUGGC, NUSAP1, NYNRIN, OAF, OGN, OIP5, OLFM4, OLFML3, OPRD1, OR10D3, OR9I1, ORC1, OSCAR, OTC, OTOP2, OVOL1, OVOL3, OXER1, P3H1, PADI2, PALB2, PALD1, PALM3, PAMR1, PAPLN, PAQR8, PARPBP, PASK, PBK, PBX4, PCDH17, PCDHA2, PCDHA3, PCDHA4, PCDHAC2, PCLAF, PCSK6, PCYT1B, PDCD1, PDE4C, PDE6A, PDE9A, PDGFRB, PDLIM3, PDLIM5, PELI2, PERP, PGLYRP1, PGLYRP3, PGM2L1, PHACTR1, PHGR1, PHLDA2, PI3, PID1, PIF1, PIGR, PIGZ, PIK3R5, PIMREG, PITPNM2, PITX1, PIWIL2, PKIB, PKP1, PLA2G4F, PLA2G5, PLBD1, PLCB2, PLD4, PLEKHG1, PLEKHH2, PLK4, PLOD2, PLPP7, PLXNC1, PM20D1, PMCH, PNLIPRP2, PNLIPRP3, PNMA2, PNP, PODXL2, POF1B, POFUT4, POLA2, POLD1, POLE, POLE2, POLM, POLQ, PON3, POSTN, POU2F2, PPARG, PPARGC1A, PPM1L, PPP1R14C, PPP1R1B, PPP1R36, PRAP1, PRCP, PRELID3A, PRKACB, PRKCB, PROS1, PRR11, PRR7, PSD, PSMC3IP, PSTPIP1, PTGDS, PTGES, PTGS1, PTGS2, PTK6, PTN, PTP4A3, PTPDC1, PTPRC, PTPRT, PTPRU, PXDN, PYCARD, PYGM, PYY, QPRT, RAB27B, RAB33A, RAB39B, RAB3IL1, RAB6B, RAC2, RAD51, RAD51AP1, RAD54L, RADIL, RAI2, RAPSN, RARRES1, RARRES2, RASA3, RASEF, RASL12, RASSF2, RBM43, RBP2, RCAN1, RCOR2, RDH16, REG3G, REG4, RELT, RFC4, RFLNA, RFTN2, RFX4, RGN, RGS2, RGS5, RGS9, RHBG, RHEX, RHOV, RHPN1, RIBC2, RIC3, RIPOR3, RMI2, RNF112, RNF125, RNF144B, RNF150, RNF157, RNF212B, RNFT2, ROBO1, ROBO3, ROPN1L, ROR2, RORA, RPA2, RPGRIP1, RPL12, RPS6KA2, RPS6KA5, RPTN, RRM2, RTL9, RUBCNL, RUMY1, S100A12, S100A14, S100A8, S100G, SAC3D1, SACK1C, SACK1D, SACS, SALL2, SAMD15, SANBR, SARDH, SARM1, SAXO6, SBSN, SBSPON, SCAMP5, SCARB1, SCG2, SCN2B, SCN3A, SCN4B, SCNN1A, SCNN1B, SCRG1, SDK2, SDR16C5, SDR9C7, SDSL, SEC14L2, SELENBP1, SELENOP, SEMA5A, SEMA6B, SEMA7A, SERPINA1, SERPINA5, SERPINB2, SERPINB6, SETD4, SFRP1, SGCA, SGCE, SGO1, SH2D2A, SH2D3C, SH3BGRL, SH3KBP1, SH3TC1, SHC4, SHCBP1, SI, SIGIRR, SIPA1, SIT1, SKA1, SKA3, SKAP1, SKP2, SLAIN1, SLC12A7, SLC13A3, SLC14A1, SLC15A1, SLC16A2, SLC17A2, SLC23A1, SLC24A1, SLC25A23, SLC26A9, SLC27A2, SLC27A6, SLC28A1, SLC28A2, SLC29A1, SLC2A5, SLC2A6, SLC30A3, SLC34A2, SLC37A2, SLC38A8, SLC40A1, SLC43A2, SLC44A4, SLC4A9, SLC51A, SLC5A1, SLC5A4, SLC5A9, SLC6A12, SLC6A14, SLC7A11, SLC7A5, SLC7A8, SLC9A2, SLCO4A1, SLIT3, SMAD9, SMC2, SMIM24, SMOC1, SMOC2, SMPD1, SMPDL3A, SMPDL3B, SNAP25, SNCAIP, SNPH, SNTA1, SNX20, SNX31, SOD3, SOX12, SOX15, SOX6, SPACDR, SPAG5, SPAG8, SPARC, SPARCL1, SPC25, SPDL1, SPDYC, SPINK1, SPINK4, SPINK5, SPINK7, SPOCK1, SPON2, SPTLC3, SRGN, SRL, SRRM5, SRSF12, SSC4D, SSUH2, ST8SIA1, STAG3, STARD13, STEAP2, STIL, STK32C, STMN1, STOX1, STRC, STYK1, SULF2, SV2A, SYNE1, SYNPR, SYT11, SYT12, SYT14, SYT17, TACC3, TAGLN, TAS2R40, TBC1D16, TBX19, TBX2, TBX6, TCEA3, TCEAL1, TCF19, TCF7, TCFL5, TCHHL1, TCIM, TDRD12, TDRKH, TEDC1, TENM2, TENM4, TERT, TESPA1, TFCP2L1, TFF2, TFF3, TFRC, TGFB2, TGIF2, TGM3, TGM5, TGM6, THBS1, TICRR, TIGD3, TIGIT, TIPE3, TLCD4, TLCD5, TLE6, TLR6, TM4SF20, TM4SF4, TM4SF5, TMC5, TMEM131L, TMEM132B, TMEM176A, TMEM176B, TMEM182, TMEM196, TMEM229B, TMEM233, TMEM236, TMEM25, TMEM255A, TMEM26, TMEM38A, TMEM45A, TMEM45B, TMEM62, TMEM71, TMEM74, TMEM82, TMEM98, TMPRSS11D, TMPRSS11F, TMPRSS2, TNFAIP2, TNFRSF9, TNFSF15, TNFSF18, TNNI2, TNNT2, TNS2, TNS3, TOM1L1, TONSL, TOP2A, TOPAZ1, TPH2, TPX2, TRAIP, TRANK1, TREH, TREM2, TREML2, TRIM2, TRIM46, TRIM58, TRIP13, TRIQK, TROAP, TSKS, TSPAN32, TSPAN9, TTC12, TTK, TTLL10, TTR, TUBAL3, TUBB4A, TUBB6, TXK, TXNDC16, TXNRD3, TYMS, TYROBP, UBE2C, UBE2QL1, UBE2U, UGT1A1, UGT2A1, UGT2B10, UHRF1, UNC13D, UPK3BL1, URAD, USP26, VAV3, VIL1, VIPR1, VPREB3, VRK1, VSIG8, VTCN1, VWA3B, VWA5A, VWC2, VXN, WDHD1, WDR31, WDR54, WFDC1, WIPF3, WNK2, WNT3, WNT3A, WNT4, WNT6, XRCC2, XRRA1, ZBTB10, ZC2HC1B, ZCWPW1, ZDHHC14, ZFAND2A, ZGRF1, ZNF114, ZNF169, ZNF215, ZNF367, ZNF385B, ZNF385D, ZNF404, ZNF467, ZNF502, ZNF512, ZNF532, ZNF536, ZNF548, ZNF569, ZNF608, ZNF750, ZSCAN2

Column: 12863_2024_1234_MOESM8_ESM.docx-0-Gene
Genes (8): BLK, BTK, CD79A, FOS, GRAP, JUN, MAPK12, PTPRC

Column: 12863_2024_1234_MOESM8_ESM.docx-1-Gene
Genes (6): CD3G, CD74, CD80, FOS, JUN, PTPRC

Column: 12863_2024_1234_MOESM8_ESM.docx-2-Gene
Genes (9): BLK, LYN, MAPK12, MAPK13, PRKCB, PTPRC, RAC2, RHOV, VAV3

Column: 12863_2024_1234_MOESM8_ESM.docx-3-Gene
Genes (5): CD3D, CD74, PTPRC, RAC2, VAV3

Column: 12863_2024_1234_MOESM8_ESM.docx-4-Gene
Genes (5): FOS, LYN, RAC2, RHOV, VAV3

Column: 12863_2024_1234_MOESM8_ESM.docx-5-Gene
Genes (6): CD3D, CD3G, CD80, FOS, RAC2, VAV3

Column: 12863_2024_1234_MOESM10_ESM.docx-0-Gene
Genes (9): ACTG2, ADCY5, CCL20, CCL27, IL36A, IL6, MYLK, PLCB4, PRKCB
